Source: Rummagene, which extracts columns of genes from supplementary tables. Genes are given as human symbols even where the study used another organism, and not in the table's order.

Genes (16): POLD1, POLE, APC, NTHL1, PMS2, MLH1, MUTYH, STK11, SMAD4, MSH2, PTEN, RNF43, EPCAM, GREM1, BMPR1A, MSH6
Column: ct9-16-e00923.nxml-Table_2-Genes_tested_n_16

Genes (8): APC, MUTYH, MSH6, RNF43, MSH2, NTHL1, POLE, PMS2
Column: ct9-16-e00923.nxml-Table_3-Gene_affected

Paper: PMC12637334
